Paper: PMC10545357
Gene lists read by software from the paper's tables and supplementary files (Rummagene). Names were converted to human gene symbols, whatever the organism studied; row order is not kept.

Column: medi-102-e35220.nxml--Gene_name
Caption: PPI network was constructed using the String Database. The resulting diagram, shown in Figure **2**  The values of each node in the protein-protein interaction (PPI) networkTLR2APPRUNX2PTGS2CASP8PRKCBGSK3BNOS3MMP2CDK2ITGAVHSPA8PTPRCFGFR1CDK1PPARAPRKCQSNCACXCL10E2F1TIMP1F2CRPCATSERPINE1STAT6IGF2DNMT1PLGCHEK1CYP3A4
Genes (32): AKT1 AR CASP3 CCND1 EGF EGFR EP300 ERBB2 ESR1 GRB2 HIF1A HRAS HSP90AA1 IL1B IL6 JAK2 JUN MAPK1 MAPK3 MYC PIK3CA PIK3R1 PTEN PTK2 PTPN11 RELA SRC STAT1 STAT3 TNF TP53 VEGFA

Column: medi-102-e35220.nxml--Gene_name_1
Genes (32): ALB BCL2L1 CAV1 CD4 CREB1 CREBBP CXCR4 ERBB4 FGF2 FOS FYN HDAC1 IGF1R IL10 IL2 IL4 ITGB1 LCK MAPK14 MAPK8 MDM2 MMP9 NFKBIA NR3C1 PLCG1 PPARG PRKACA PRKCA PRKCD SIRT1 STAT5B TLR4

Column: medi-102-e35220.nxml--Gene_name_2
Genes (31): APP CASP8 CAT CDK1 CDK2 CHEK1 CRP CXCL10 CYP3A4 DNMT1 E2F1 F2 FGFR1 GSK3B HSPA8 IGF2 ITGAV MMP2 NOS3 PLG PPARA PRKCB PRKCQ PTGS2 PTPRC RUNX2 SERPINE1 SNCA STAT6 TIMP1 TLR2

Column: medi-102-e35220-s002.xlsx-targets_related_to_HD-PAQR6
Genes (1013): ABAT ABCB1 ABCC1 ABCC11 ABCC4 ABCD2 ABCG2 ABCG4 ABHD6 ABL1 ABL2 ACACA ACACB ACE ACER2 ACHE ACP1 ACP3 ACVR1 ADAM10 ADAM17 ADAM9 ADAMTS4 ADAMTS5 ADCY2 ADH1A ADH1B ADH1C ADH7 ADIPOQ ADK ADORA1 ADORA2A ADORA2B ADORA3 ADRA1A ADRA1B ADRA1D ADRA2A ADRA2B ADRA2C ADRB1 ADRB2 ADRB3 AGPAT2 AGTR1 AGTR2 AHR AHSA1 AKR1A1 AKR1B1 AKR1B10 AKR1C1 AKR1C2 AKR1C3 AKR1C4 AKT1 AKT2 ALB ALDH2 ALK ALOX12 ALOX15 ALOX5 ALOX5AP ALPL AMD1 AMY1A AMY2A APEX1 APOB APP AR ARG1 ASAH1 ASF1A ATP12A ATP1A1 ATP4B AURKA AURKB AURKC AVPR1A AVPR2 AXL B3GAT1 BACE1 BACE2 BAD BAK1 BAX BCHE BCL2 BCL2A1 BCL2L1 BDKRB1 BDKRB2 BIRC2 BIRC5 BLK BMP1 BMX BRAF BRD2 BRD3 BRD4 BRD9 BTK C1R C3AR1 C5AR1 C6orf58 CA1 CA12 CA13 CA14 CA2 CA3 CA4 CA5A CA5B CA6 CA7 CA9 CACNA2D1 CALCRL CALM1 CALML5 CAMK2B CAPN1 CAPN2 CASP1 CASP3 CASP7 CASP8 CASP9 CASR CAT CAV1 CBFB CBR1 CBS CBX7 CCKAR CCKBR CCN6 CCNA2 CCNB1 CCNB3 CCND1 CCND3 CCNE1 CCNE2 CCNT1 CCR1 CCR2 CCR3 CCR4 CCR5 CD163 CD22 CD274 CD38 CD4 CD40LG CD81 CDC25A CDC25B CDC42 CDC45 CDC7 CDK1 CDK2 CDK4 CDK5R1 CDK6 CDK9 CDKN1C CELA1 CERT1 CES1 CES2 CES3 CETP CFD CFTR CHEK1 CHEK2 CHRM1 CHRM2 CHRM3 CHRM4 CHRM5 CHRNA4 CHRNA7 CHUK CLDN4 CLK1 CLK2 CNR1 CNR2 COL1A1 COL3A1 COMT CPT1A CREB1 CREBBP CRHR1 CRP CRYAB CSF1R CSK CSNK1D CSNK2A1 CSNK2A2 CSNK2B CTRB1 CTRC CTSB CTSD CTSE CTSH CTSK CTSL CTSS CX3CR1 CXCL10 CXCL12 CXCL13 CXCL14 CXCR1 CXCR2 CXCR3 CXCR4 CYP11B1 CYP11B2 CYP17A1 CYP19A1 CYP1A1 CYP1A2 CYP1B1 CYP21A2 CYP24A1 CYP26A1 CYP26B1 CYP27A1 CYP2C19 CYP2C9 CYP2D6 CYP3A4 CYP4A11 CYP51A1 DAPK1 DDB1 DGAT1 DGAT2 DHCR7 DHFR DHODH DIO1 DNASE1L3 DNM1 DNMT1 DNPEP DOT1L DPP4 DPP7 DPP8 DPP9 DRD1 DRD2 DRD3 DRD4 DUOXA1 DUS3L DUSP3 DYRK1A DYRK1B E2F1 E2F2 EBP ECE2 EDNRA EDNRB EED EGF EGFR EGLN1 EHMT2 EIF2A EIF2AK1 EIF2AK2 EIF4A1 ELANE ELAVL1 ELK1 ENPP2 ENTPD2 EP300 EPHA1 EPHA2 EPHA3 EPHA4 EPHA5 EPHA6 EPHA7 EPHA8 EPHB1 EPHB2 EPHB3 EPHB4 EPHB6 EPHX1 EPHX2 ERAP1 ERBB2 ERBB3 ERBB4 ERCC5 ERN1 ESR1 ESR2 ESRRA ESRRB EZH2 EZR F10 F11 F12 F2 F2R F2RL1 F3 F7 F9 FAAH FABP1 FABP3 FABP4 FABP5 FADS1 FANCF FASN FDFT1 FEN1 FFAR1 FGF1 FGF2 FGFR1 FGFR2 FGFR3 FGR FKBP1A FLT1 FLT3 FLT4 FNTA FOS FPGS FPR2 FRK FSHR FUT4 FUT7 FYN G6PD GAA GABBR1 GABRA1 GABRA3 GABRB3 GAK GART GBA1 GBA2 GC GCGR GCK GHRHR GJC1 GLI1 GLO1 GLRA1 GLS GNRHR GOT1 GPBAR1 GPR119 GPR139 GPR18 GPR34 GPR35 GPR55 GPR84 GRB2 GRIA2 GRIK4 GRIN1 GRIN2B GRK2 GRK6 GRK7 GRM1 GRM2 GRM4 GRM5 GSK3B GSR GSTM2 GSTO1 GSTP1 GUSB HAS2 HCAR2 HCK HCRTR1 HCRTR2 HDAC1 HDAC10 HDAC11 HDAC2 HDAC3 HDAC4 HDAC5 HDAC6 HDAC7 HDAC8 HDAC9 HGF HIF1A HIF1AN HIPK4 HK2 HLCS HMGCR HMOX1 HNF4A HPGD HPGDS HPSE HRAS HRH1 HRH3 HRH4 HSD11B1 HSD11B2 HSD17B1 HSD17B14 HSD17B2 HSD17B3 HSD17B7 HSD3B1 HSF1 HSP90AA1 HSP90AB1 HSP90B1 HSPA1A HSPA8 HSPA9 HSPB1 HTR1A HTR2A HTR2B HTR2C HTR4 HTR6 HTR7 ICAM2 ICMT IDH1 IDO1 IFNG IGF1R IGF2 IGF2R IGFBP1 IGFBP2 IGFBP3 IGFBP4 IGFBP5 IGFBP6 IKBKB IKBKE IKBKG IL10 IL1A IL1B IL2 IL36A IL36B IL4 IL6 IL6ST IMPDH1 IMPDH2 INCENP INSR IRAK4 IRF3 ITGA2 ITGA2B ITGAL ITGAV ITGB1 ITGB5 ITK JAK1 JAK2 JAK3 JUN JUND KAT2A KAT2B KAT5 KCNA1 KCNA2 KCNA3 KCNA4 KCNA5 KCNA6 KCNA7 KCNC2 KCND3 KCNH2 KCNK2 KCNK3 KCNMA1 KCNN1 KCNN2 KDM1A KDM4C KDM4E KDM5A KDR KIF11 KISS1R KIT KLK1 KLK2 KLK3 KLK5 KLK7 KYAT3 KYNU LANCL2 LAP3 LCK LCT LDLR LGALS1 LIMK2 LIPC LIPG LNPEP LOXL3 LPAR1 LPAR2 LPAR3 LPAR4 LPAR5 LPAR6 LRP6 LRRK2 LSS LTA4H LTB4R LY96 LYN MAOA MAOB MAP2 MAP2K1 MAP2K2 MAP3K10 MAP3K11 MAP3K12 MAP3K13 MAP3K14 MAP3K20 MAP3K7 MAP3K9 MAP4K4 MAPK1 MAPK10 MAPK12 MAPK14 MAPK3 MAPK8 MAPK9 MAPKAPK2 MAPT MBLAC1 MC4R MCAT MCHR1 MCL1 MDM2 MDM4 MELK MERTK MET METAP2 MGA MGAM MGAT2 MGLL MGMT MIF MKNK2 MME MMP1 MMP12 MMP13 MMP14 MMP15 MMP16 MMP2 MMP25 MMP26 MMP3 MMP7 MMP8 MMP9 MOGAT2 MPEG1 MPG MPL MPO MST1R MTNR1A MTNR1B MTOR MTTP MYC MYLK NAAA NADK NAE1 NAIP NAMPT NCF2 NCOA7 NCOR2 NDUFAF1 NEK1 NEK2 NEK6 NFE2L2 NFKB1 NFKBIA NKX3-1 NLRP3 NMBR NMT1 NMUR2 NOD1 NOD2 NOS1 NOS2 NOS3 NOX4 NPC1 NPC1L1 NPEPPS NPY1R NPY2R NPY5R NQO1 NQO2 NR0B1 NR1H2 NR1H3 NR1H4 NR1I2 NR1I3 NR2E3 NR3C1 NR3C2 NR4A1 NR4A2 NR5A1 NTRK1 NTRK2 NUAK1 NUF2 ODC1 OGFRL1 OPRD1 OPRK1 OPRL1 OPRM1 OXER1 OXSR1 OXTR P2RX3 P2RX7 P2RY1 P2RY10 P2RY12 P4HB PADI3 PADI4 PAK1 PARP1 PARP2 PBRM1 PCNA PCOLCE PCSK7 PDCD4 PDE10A PDE11A PDE1B PDE2A PDE3A PDE3B PDE4A PDE4B PDE4C PDE4D PDE5A PDE6A PDE7A PDE8A PDE8B PDGFRA PDGFRB PDK1 PDK3 PDK4 PDPK1 PEPD PFKFB3 PGA5 PGAM1 PGC PGD PGF PGGT1B PGK1 PGR PI4KB PIK3C2A PIK3C2B PIK3C3 PIK3CA PIK3CB PIK3CD PIK3CG PIK3R1 PIM1 PIM2 PIM3 PIN1 PIP4K2C PKIA PKN1 PLA2G10 PLA2G1B PLA2G2A PLA2G4C PLA2G5 PLA2G7 PLAT PLAU PLB1 PLCG1 PLCG2 PLEC PLG PLK1 PLK3 PLK4 PNMT PNP PNRC2 POLB POLH POLK PON1 PON2 POR PPARA PPARD PPARG PPIA PPID PPM1B PPP1CC PPP2CA PPP2R5A PREP PRF1 PRKAA1 PRKACA PRKAG1 PRKCA PRKCB PRKCD PRKCE PRKCG PRKCH PRKCQ PRKCZ PRKDC PRMT1 PRMT6 PRMT8 PRSS1 PRTN3 PSEN2 PSMB8 PSMB9 PSMD11 PTAFR PTEN PTGDR2 PTGER1 PTGER2 PTGER3 PTGER4 PTGES PTGES2 PTGIR PTGS1 PTGS2 PTK2 PTK2B PTK6 PTPA PTPN1 PTPN11 PTPN13 PTPN2 PTPN22 PTPN6 PTPRA PTPRC PTPRF PTPRS PYGL QDPR QPCT RAD51 RAF1 RAP1A RASA1 RASGRP3 RASSF3 RBBP4 RBBP7 RBL1 RCE1 RELA REN RET ROCK1 ROCK2 RORA RORC ROS1 RPS6KA1 RPS6KA2 RPS6KA3 RPS6KA5 RPS6KB1 RUNX1T1 RUNX2 RXRA S1PR1 S1PR3 SCARB1 SCD SCN2A SCN5A SCN9A SELE SELL SENP7 SERPINA6 SERPINE1 SF3B3 SFRP1 SGPL1 SHBG SHH SI SIGMAR1 SIRT1 SIRT2 SIRT3 SLC10A1 SLC10A2 SLC18A3 SLC22A12 SLC28A2 SLC29A1 SLC2A1 SLC2A2 SLC33A1 SLC5A1 SLC5A2 SLC5A4 SLC5A7 SLC6A15 SLC6A2 SLC6A3 SLC6A4 SLC6A9 SLC8A1 SLC9A1 SLK SMO SNCA SOAT1 SOAT2 SORT1 SPHK1 SPHK2 SPP1 SQLE SRC SRD5A1 SRD5A2 SREBF2 SSTR2 SSTR4 ST3GAL3 ST6GAL1 STAT1 STAT3 STAT5B STAT6 STK10 STK33 STK38 STK39 STK4 STS SULT1E1 SUZ12 SYK TACR1 TACR2 TACR3 TAOK1 TAOK3 TAS2R31 TBK1 TBXA2R TBXAS1 TDP1 TEK TERT TF TGFB1 TGFBR1 TGFBR2 TGM2 THBD THRA THRB TIMP1 TLR2 TLR4 TLR9 TMIGD3 TNF TNIK TNK2 TNKS TNKS2 TNNC1 TNNI3 TNNT2 TOP1 TOP2A TOP2B TP53 TRAP1 TRPA1 TRPM8 TRPV1 TRPV3 TRPV4 TSPO TTK TTL TTR TUBB1 TUBB3 TYK2 TYMP TYMS TYR TYRO3 UGCG UGT2B7 UPP1 UTS2R VAV1 VCAM1 VCP VDR VEGFA WEE1 XDH XIAP XPNPEP1 XPNPEP2 YES1 YWHAG ZAP70

Column: medi-102-e35220-s002.xlsx-intersection_targets-NR3C2
Genes (561): ABCB1 ABCC1 ABCG2 ABL1 ACE ACHE ACP3 ACVR1 ADAM10 ADAM17 ADAM9 ADH1C ADH7 ADIPOQ ADORA1 ADORA2A ADORA2B ADORA3 ADRA1A ADRA2A ADRA2C ADRB1 ADRB2 ADRB3 AGTR1 AGTR2 AHR AKR1A1 AKR1B1 AKR1C3 AKR1C4 AKT1 AKT2 ALB ALDH2 ALK ALOX12 ALOX15 ALOX5 ALOX5AP APEX1 APOB APP AR ARG1 ASAH1 ATP12A AURKA AVPR2 AXL BAD BAK1 BAX BCHE BCL2 BCL2L1 BDKRB2 BIRC2 BIRC5 BRAF BTK C1R C5AR1 CA2 CA4 CA9 CASP1 CASP3 CASP7 CASP8 CASP9 CASR CAT CAV1 CBR1 CBS CCKAR CCKBR CCNA2 CCNB1 CCND1 CCND3 CCNE1 CCNT1 CCR1 CCR2 CCR3 CCR4 CCR5 CD163 CD274 CD38 CD4 CD40LG CDC25A CDC42 CDK1 CDK2 CDK4 CDK6 CELA1 CES1 CFTR CHEK1 CHEK2 CHRM1 CHRM3 CHRNA4 CHRNA7 CHUK CLDN4 CNR1 COL1A1 COL3A1 COMT CPT1A CREB1 CREBBP CRHR1 CRP CRYAB CSF1R CSK CSNK1D CSNK2A1 CSNK2A2 CTSB CTSD CTSE CTSL CX3CR1 CXCL10 CXCR1 CXCR2 CXCR3 CXCR4 CYP11B1 CYP17A1 CYP19A1 CYP1A1 CYP1A2 CYP1B1 CYP24A1 CYP26A1 CYP2C19 CYP2C9 CYP2D6 CYP3A4 CYP51A1 DDB1 DGAT1 DHCR7 DHFR DNASE1L3 DNMT1 DPP4 DRD1 DRD2 DRD3 DRD4 DYRK1A E2F1 E2F2 EBP EDNRA EDNRB EGF EGFR EHMT2 EIF2AK2 EIF4A1 ELANE ELK1 ENPP2 ENTPD2 EP300 EPHA2 EPHA3 EPHB2 EPHB4 EPHX1 EPHX2 ERAP1 ERBB2 ERBB3 ERBB4 ESR1 ESR2 EZH2 EZR F2 F2R F2RL1 F3 F7 F9 FAAH FABP3 FABP5 FADS1 FANCF FASN FDFT1 FEN1 FGF2 FGFR1 FGFR2 FGFR3 FLT1 FLT3 FLT4 FOS FSHR FUT4 FYN G6PD GAA GABBR1 GABRA1 GABRB3 GART GBA2 GC GCK GJC1 GLI1 GNRHR GOT1 GPBAR1 GRB2 GRIN1 GRIN2B GRM5 GSK3B GSR GSTO1 GSTP1 GUSB HCRTR1 HCRTR2 HDAC1 HDAC2 HDAC4 HDAC6 HDAC9 HGF HIF1A HLCS HMGCR HMOX1 HNF4A HPSE HRAS HRH1 HRH3 HRH4 HSD11B1 HSD11B2 HSD17B1 HSD3B1 HSP90AA1 HSP90B1 HSPA8 HSPB1 HTR1A HTR2A HTR2B HTR2C HTR4 HTR7 IDH1 IDO1 IFNG IGF1R IGF2 IGFBP1 IGFBP2 IGFBP3 IGFBP5 IKBKB IL10 IL1A IL1B IL2 IL4 IL6 IL6ST INSR IRF3 ITGA2 ITGA2B ITGAL ITGAV ITGB1 ITK JAK1 JAK2 JAK3 JUN KAT2A KAT2B KAT5 KCNA2 KCNH2 KCNK2 KCNN1 KCNN2 KDM4C KDR KIF11 KIT KLK3 KLK5 KLK7 LAP3 LCK LCT LDLR LNPEP LRP6 LRRK2 LTA4H LTB4R LY96 MAOA MAOB MAP2K1 MAP2K2 MAPK1 MAPK10 MAPK12 MAPK14 MAPK3 MAPK8 MAPK9 MAPT MC4R MCL1 MDM2 MDM4 MET MGAM MGMT MIF MME MMP1 MMP12 MMP13 MMP14 MMP15 MMP16 MMP2 MMP3 MMP7 MMP8 MMP9 MPO MST1R MTOR MYC MYLK NFE2L2 NFKB1 NFKBIA NLRP3 NMT1 NOD1 NOD2 NOS1 NOS2 NOS3 NOX4 NPC1 NPEPPS NPY5R NQO1 NR1H2 NR1H3 NR1H4 NR1I2 NR3C1 NR4A1 NR5A1 NTRK1 NTRK2 ODC1 OPRD1 OPRK1 OPRM1 OXTR P2RX3 P2RX7 P2RY1 PADI4 PAK1 PARP1 PCNA PDCD4 PDE3B PDE4A PDE4B PDE4D PDGFRA PDGFRB PDK4 PDPK1 PEPD PGA5 PGC PGF PGK1 PGR PIK3C2A PIK3CA PIK3CB PIK3CD PIK3CG PIK3R1 PLA2G10 PLA2G2A PLA2G7 PLAT PLAU PLCG1 PLCG2 PLEC PLG PLK1 PLK3 PNMT POLB PON1 POR PPARA PPARD PPARG PREP PRF1 PRKACA PRKCA PRKCB PRKCD PRKCQ PRSS1 PRTN3 PSMB8 PSMB9 PTAFR PTEN PTGDR2 PTGER2 PTGER4 PTGES PTGS1 PTGS2 PTK2 PTK2B PTPN11 PTPN2 PTPN22 PTPRC RAD51 RAF1 RAP1A RASA1 RBBP4 RBL1 RELA REN RET ROCK1 ROCK2 RORA RORC RPS6KA2 RPS6KA3 RPS6KB1 RUNX2 S1PR1 SCARB1 SCN2A SCN5A SCN9A SELE SERPINA6 SERPINE1 SFRP1 SHBG SHH SI SIGMAR1 SIRT1 SLC2A1 SLC5A1 SLC6A2 SLC6A3 SLC6A4 SLC6A9 SLC9A1 SMO SNCA SOAT1 SPHK2 SPP1 SQLE SRC SRD5A2 SSTR2 STAT1 STAT3 STAT5B STAT6 STK39 STS SUZ12 SYK TACR1 TACR2 TACR3 TBK1 TEK TERT TF TGFB1 TGFBR1 TGFBR2 TGM2 THBD THRA THRB TIMP1 TLR2 TLR4 TLR9 TNF TNNI3 TOP1 TOP2A TP53 TRPA1 TRPM8 TRPV1 TRPV4 TSPO TTR TYK2 TYMP TYMS TYR UGCG UGT2B7 UTS2R VAV1 VCAM1 VCP VDR VEGFA XDH XIAP YWHAG ZAP70
